Source: Rummagene, which extracts columns of genes from supplementary tables. Genes are given as human symbols even where the study used another organism, and not in the table's order.

Genes (5): SRRM4, IKZF3, TNR, TSPEAR, VDR
Column: main.nxml--Other_attributes
Caption: both ranks from each contrasting group (marked in bold in Supplementary Tables S2–S21 and **Table 2**)  List of discordantly regulated genes (DRGs) for each mineral comparison that are also differentially expressed genes (DEGs) [5,7], genes with expression correlated to the specific mineral mass fraction and genes presenting a regulatory impact over the same specific mineral mass fraction (RIF) [8] and the other attributes for these genesVDRBHLHE22ZIC3BCL11B7296LGR635GRM447HPCAL427

Genes (7): VDR, GRM4, BHLHE22, LGR6, BCL11B, HPCAL4, ZIC3
Column: main.nxml--Correlated

Genes (265): KIRREL3, OCA2, SLIT1, NEUROG2, ADORA1, INHBB, CHD5, KCNA1, EDN3, COMP, HOXC10, MKX, CELF4, ST8SIA2, PAX5, BUB3, KIF19, RIPK4, DMRT1, TBX15, CUX2, ZIC3, BARX2, PRDM8, HOXD3, SLC6A1, WNT6, SLC32A1, KCNT1, HLX, PSD2, PRRX1, RAX, GALNT9, C1QL2, FLI1, HOXB9, SLC8A2, NFIX, SOX17, TP73, KCNIP1, OTP, FGF9, SLC12A5, PAPPA, ARHGAP36, ALK, FOXD2, TBX18, NAV2, EN1, SIX2, HPCAL4, TBX20, CAMTA1, EBF2, DMRTA2, ALOX12B, HCN4, PPP2R2C, BTNL9, LHX6, IKZF3, HPSE2, SEZ6L, RET, CACNG4, HOXD10, CACNA1E, IRF4, MEGF11, NXPH1, BDNF, ITGA11, CYP26B1, FADS6, ACOXL, TBX3, ZIC5, WNT10A, SKAP1, CBX8, ONECUT2, CACNA2D2, PITX2, SPAG6, KCNK13, NTNG2, BMP7, PHF21B, MROH5, CD6, FOXB2, TAL1, NPTX1, FOXN4, NR2E1, TCHH, OSR1, NR2F2, MECOM, GUCY2D, PAX3, VAX2, SHOX2, DSP, GRM4, RNF220, SORCS3, GATA6, EBF4, DLGAP3, GRP, DMTN, DLK1, ASIC2, VDR, HOXB6, SCN4B, FOXL1, TBX1, DMRT2, ABTB3, ELFN2, FOXE1, IRF8, TBX21, IRX1, RBFOX3, KCNB1, EN2, LMX1B, SEZ6, HSF4, FRMPD1, SAMD11, HMX1, CD300E, GATA5, RGS20, KCNG1, GBX2, INSRR, VGLL2, HOXB3, PAX6, ARX, MAFB, LHX2, ALDH1A2, ASIC4, ISLR2, FOXC2, IRX4, TFAP2A, HOXC11, TRPC3, SYT7, WT1, HOXD8, PRDM6, SYT6, ZIC2, CABP7, HOXB8, ROBO3, RFX4, HOXC4, SORCS2, LMX1A, KCNC1, PRRX2, HOXA1, HOXC8, TTLL6, GSC, PRDM16, NR4A2, HOXA13, FAM43B, FOXD3, LHX8, NOS1, FOXG1, POU2F3, IRX5, KCP, NRN1, TLX1, PROX1, FOXO6, NTRK1, WNT9B, GLP1R, METAP1D, BHLHE22, HOXC5, COL2A1, LINGO1, CRTAC1, SLC6A5, GRIK4, GATA2, GRIN1, NR2F1, SPR, CASZ1, DLX3, SLC9A3, PTH1R, TMC2, SLC6A17, SLC17A9, SIX1, SLIT3, PVALB, HES4, CNTFR, DBX1, ZIC4, PEBP4, FOXC1, MYOD1, MSX1, SHTN1, ESRRB, CACNA1B, LBX1, RYR3, ATP2B2, CACNA1G, PTPRN2, ALX4, IGF2, CDH22, CDH4, DLX4, ESPN, SRCIN1, SHH, ADCYAP1R1, NXPH4, SYT2, ALDH1A3, NGFR, SHANK1, MSX2, TOX2, TSPEAR, CNPY1, SIM1, HOXC9, SIM2, UNC5A, KCNMA1, LMO2, GRIK3, SCN3B, VWA5B1, TBX5, SFRP1, SATB2, GATA3, OPCML
Column: mmc2.xlsx-Supplementary_Table_S22-Unnamed_2
Caption: Multimedia component 2

Paper: PMC9841166
